Paper: PMC11257583
Gene lists read by software from the paper's tables and supplementary files (Rummagene). Names were converted to human gene symbols, whatever the organism studied; row order is not kept.

Column: media-5.xlsx-Sheet1-Gene
Genes (134): SF3B4 RRP1B PPRC1 TRA2B SART3 RAD23A MCMBP UBAP2L PTTG1IP CALCOCO1 SRRM1 DMXL1 PRRC2A WBP11 MDC1 SFPQ STMN1 CHCHD4 NSD2 SKA3 NASP LARP1 CBX1 HNRNPM NUCKS1 TCOF1 SNRPA TCERG1 LRRC59 MR1 YPEL5 ANP32B WDR76 PRCC CST3 RCC1 DIS3L CCT5 RGS2 UHRF1 EWSR1 PTMA SMC4 EIF4G1 HNRNPU LBR HADH SRSF1 USP10 ILF3 KIF22 SF3B2 CAD ZFYVE1 SCAF4 KHSRP HMGB1 USP22 HCFC1 RRP1 ZNF142 HMGA1 SSRP1 HDGF SRSF3 PARP1 RFC4 PSAP BLTP1 MRPL4 TOP1 POM121C SERINC1 AZGP1 CNOT9 POM121 MSH6 ALYREF CDH13 PRPF19 TMEM59 CD63 ARID1A HNRNPK GNL2 ETV4 CFLAR PNN PCYOX1 DUT SMPD4 DEK DDX39A PSMD3 SLC19A1 ARHGDIA DNMT1 EXOSC9 MPHOSPH9 DLAT CYB5R1 ILF2 GOLGA8B USP39 NCAPD2 HSP90AA1 SMARCB1 NPRL3 SGTA TXNIP TMEM97 PROSER1 PSIP1 PA2G4 NUP188 CLIP4 GPS1 RBBP7 GMPS CPSF6 RNF138 SLBP DCTPP1 TEAD4 PTGES3 GSN KPNB1 CHAMP1 MRPL37 RBM14 PTBP1 YPEL3 EPS8L2 HSP90AB1
